Paper: PMC13635459
Gene lists read by software from the paper's tables and supplementary files (Rummagene). Names were converted to human gene symbols, whatever the organism studied; row order is not kept.

Column: deag127_supplementary_data_file_s3.xlsx-PE-Unnamed_0
Genes (70): ABCA1, ACADM, ADAM9, ADD3, AGGF1, ANKRD12, ARL6IP5, ARMC1, BDP1, CCDC14, CCDC82, CEP104, CFI, CHD2, CKS2, CPM, CSNK1A1, CSNK1G3, DDR2, DSTYK, EIF4E2, EMSY, GNAQ, GUCY1A2, HAUS6, HMGB1, HMGB2, HNRNPD, IRF2BP2, KAT6B, LUC7L3, MAP9, MBNL2, MLH3, MRPL19, MT-ND5, MT-ND6, NONO, OGT, PRRX1, PSMD1, PTPRC, QSER1, RAB3GAP2, RAP2C, RBMXL1, REV1, RNF150, RPAP2, S1PR3, SLC29A4, SLFN5, SMOC2, SNUPN, SNX5, STXBP3, TBL1XR1, TRIP11, TRIP12, TSHZ3, UBE4A, USP10, USP37, VHL, WASL, YY1, ZNF281, ZNF33A, ZNF638, ZNF644

Column: deag127_supplementary_data_file_s3.xlsx-ESE-Unnamed_0
Genes (87): ANKRD26, ARID4B, ASPM, ATP13A4, CC2D2A, CFL1, CGGBP1, CNOT2, CSTF1, CYB5A, DDX24, DEDD, DLX6, DNTTIP2, EED, EEF1B2, EIF3M, ERC1, EWSR1, FAM111A, FAM171B, FBXO21, FNDC3B, GLIS3, GNG11, H3-3B, HIBCH, HMGB2, HNRNPAB, INTU, IRS1, ITGA1, KAT7, KHDRBS3, KMT5B, LIMS1, LMAN1, LPAR3, LYRM7, MCOLN3, MED21, MED23, MIA3, MICU1, MMP16, MT-CO2, MTRR, NAA15, NFIA, NNT, ODF2L, OGT, PGR, PIKFYVE, PPP1CB, PPP2R5E, PRELID3B, PYURF, QSER1, RAD23B, RBM25, RFLNB, RNF115, RNF150, RPL31, SAFB2, SCGB1D4, SEC22B, SEPTIN11, SLFN5, SNUPN, SRSF11, SSR3, SSU72, STK17A, TAOK1, TCEA1, TCF12, TFRC, TMEM263, TRIM33, TRIP11, TTPAL, YY1, ZKSCAN1, ZNF207, ZNF638

Column: deag127_supplementary_data_file_s3.xlsx-MSE-Unnamed_0
Genes (51): ASH1L, ASRGL1, ATOSA, CCDC186, CCDC50, CCNL1, CD44, CDH1, CEBPZ, CLK1, CTNND1, DDR2, DDX52, DSP, EIF3M, EPC1, ERRFI1, EWSR1, F11R, FAM110C, GTF2A1, HELZ, IFI16, INTS2, LAMB1, MFHAS1, MT-CO2, MTR, NAP1L1, NOL8, OXR1, PABIR3, PAPSS1, PERP, PLS3, PRKD3, PRPF38B, RPS6KA5, RTCA, SLC39A14, SLC39A6, SLC44A1, SLTM, STX12, SYNE2, TC2N, TPD52L1, TUT7, WDR36, ZFC3H1, ZNF281

Column: deag127_supplementary_data_file_s3.xlsx-LSE-Unnamed_0
Genes (41): ADAM9, AP1AR, BASP1, C12orf75, CEP104, CFL1, COL4A2, CXCL14, EFNA5, FLNB, FNDC3B, FOXP1, GGCT, GPX3, IL6ST, IRX3, KLF6, LRATD2, MAP3K5, MED21, NFIA, NUPR1, P2RY14, PAEP, PAPLN, PCDHGA10, PKD2, PSMD7, RETREG1, SESTD1, SLC7A2, SLK, SOD2, SYNE2, SYNPO2, TBCK, TC2N, TNFSF10, TOP2A, UBE2D1, VCAN

Column: deag127_supplementary_data_file_s4.xlsx-Sheet1-Gene
Genes (136): AARS2, ABCB7, ACAD9, APTX, ATP8A2, ATPAF2, BCS1L, BOLA3, CARS2, COA3, COA5, COA6, COQ2, COQ4, COQ5, COQ6, COQ7, COQ9, COX10, COX14, COX15, COX20, COX6A1, COX6B1, COX7B, COX8A, DARS2, DGUOK, DNAJC19, EARS2, ETHE1, FARS2, FASTKD2, FBXL4, FXN, GFM1, GFM2, GLRX5, GTPBP3, HARS2, HSPD1, IARS2, IBA57, ISCA2, ISCU, KEAP1, LARS2, LRPPRC, LYRM4, LYRM7, MFN2, MGME1, MPV17, MRPL12, MRPL19, MRPL3, MRPL44, MRPS16, MRPS22, MRPS7, MT-CO1, MT-CO2, MT-CO3, MT-CYB, MT-ND1, MT-ND2, MT-ND3, MT-ND4, MT-ND4L, MT-ND5, MT-ND6, MTFMT, MTO1, MTRFR, NARS2, NDUFA1, NDUFA10, NDUFA11, NDUFA12, NDUFA13, NDUFA2, NDUFA9, NDUFAF2, NDUFAF3, NDUFAF4, NDUFAF6, NDUFB10, NDUFB11, NDUFB3, NDUFB9, NDUFS1, NDUFS2, NDUFS3, NDUFS4, NDUFS6, NDUFS7, NDUFS8, NDUFV1, NDUFV2, NFU1, NUBPL, OPA1, PDHA1, PDSS1, PDSS2, POLG, POLG2, PUS1, RARS2, RMND1, RRM2B, SCO1, SDHAF1, SDHAF2, SLC25A4, SOD1, SOD2, SPG7, SUCLA2, SUCLG1, SURF1, TACO1, TARS2, TFAM, TK2, TMEM70, TRMT10C, TRMT5, TRMU, TUFM, TYMP, UQCC2, UQCC3, UQCRB, UQCRQ, YARS2
